Paper: PMC11959940
Source: Rummagene, which extracts columns of genes from supplementary tables. Genes are given as human symbols even where the study used another organism, and not in the table's order.

Column: main.nxml-Table_1-Target_cancer_antigen
Genes (8): CD22 ERBB2 TNFRSF17 EGFR CD19 TNFRSF8 CD33 TF

Column: main.nxml-Table_2-Target_cancer_antigen
Genes (20): TNFRSF17 CD74 ROR1 TFRC CD38 EGFR ERBB3 CD276 FAP VTCN1 ADAM9 PTK7 ERBB2 CEACAM5 SLC34A2 TF IL3RA FOLH1 MSLN DLK1
